Source: Rummagene, which extracts columns of genes from supplementary tables. Genes are given as human symbols even where the study used another organism, and not in the table's order.

Genes (469): TUNAR, WHRN, HTATIP2, FOXN3, CHST5, ADGRB2, HIVEP3, WSCD2, TMTC1, FBXO42, HTR7, GAS1, AMOTL1, HIPK2, TRIM73, RGS9BP, PPP2R5A, IRX4, RPS6KA2, TRIL, MYO10, EVI5L, ST20-MTHFS, ZBTB49, VGLL3, DMPK, LOXL1, EML6, CSNK1G2, HIRA, NUP50, STK11, TRERF1, MGAT3, PAM, HDAC7, CELSR3, RNF103, AJAP1, DUSP8, PODNL1, ZNF219, SCARA3, EXTL1, ADCY9, SEMA3F, PDZD2, CHLSN, PITPNM2, STS, PPP2R2B, CXXC5, KCNN1, KIF5C, RASL10B, GPR173, UNC13A, WSB2, MAP3K10, KATNBL1, ATN1, RABL6, ST3GAL2, BRSK1, DLGAP3, ELP5, ZNF697, FUT9, LHX2, DOT1L, LINGO1, RP1L1, UBN1, ULK2, TLNRD1, ARHGAP21, FAM163B, ADGRA2, RNASE10, MAP3K4, SLC24A4, POMZP3, OR3A2, MFSD6, CLDN14, EGLN2, PPP2R2C, CILK1, RYK, LRFN1, TAF5L, KCNC2, IQCE, SCN5A, ZC3H12B, CREBBP, MTNR1A, SALL3, TBC1D3L, UBP1, SH2B2, HS6ST3, BRINP2, NETO2, ZNF853, KCNJ12, FIBCD1, GPR162, LGR4, LRRTM1, ARHGAP39, SHANK1, DICER1, KLHL35, LRIG1, TMEM205, HS3ST2, MSL2, SH2D6, AXIN1, FEM1A, KCNK2, ZNF75D, MFHAS1, ANKRD9, ADAMTS10, LILRB1, SNX25, SH2B3, ADGRA1, ANKRD34A, SLC39A3, MGAT5B, NSMF, IGSF21, FAM222A, GLI2, AP1AR, LILRB2, SBNO2, RAB22A, NIN, NETO1, CHRM3, ATXN7L3, FBRSL1, FGFR2, ZBED6, DLX4, PLAGL1, TRPC3, INSYN1, ADAM12, FBXL14, TMEM200C, CEP350, ZNRF3, QSER1, CDH23, SCTR, RFX7, ONECUT2, LRRC56, EGLN1, ABHD17A, FRMPD3, AMPD2, RHOQ, ADGRG6, VWC2, KCNQ4, TSPOAP1, HDAC5, DST, CCDC106, KLF9, SCGB2B2, RYBP, B3GALT1, PLXNA1, SCN8A, KMT2D, ENTREP3, BIRC3, NOL4, THAP3, PAQR4, KCNC4, RAB11FIP2, ATP11A, RIMS3, CDR2L, SH2B1, FAM78B, FLRT1, GRIN2A, ADORA2A, HS3ST3A1, ASCL5, USP6, ADAP1, PTCH1, KLF12, ZSCAN29, SLC71A1, FYN, WASHC1, MBD6, LYPD6B, VASH1, DNAJC22, ZNF469, TRIM74, SUCO, LRRC4, ZNF117, NPIPB7, HR, EFNB1, TTBK2, SUPT20HL1, FBXL7, NSD3, HCN4, MED12L, SOX12, FMN2, SHISA2, ATP8B2, WNT7B, OTUD7A, GUCY1A2, MGAT2, BRD2, S100A2, KLHL2, TRPM5, RBCK1, NUTM2E, APAF1, USP32, DNAAF4, HS6ST1, GOLGA8A, STOX2, TNRC18, ZNF45, FARP1, GALNT9, PPP1R16A, C17orf67, SENP6, SLMAP, CHSY1, NRTN, GRK4, BOK, CTXND1, NALF2, SIM2, SBF1, CCNJ, DYRK2, MYO9A, DLG5, RGMB, NPIPA3, ITPKB, FAM20B, PHOSPHO1, SACK1E, IL7, FOXP1, IMMP2L, GRIN2D, PDGFA, CDH22, PIK3R2, LDHAL6A, GOLGA8B, NTF4, TMCC2, KCNJ8, MARCHF9, INPP5A, CDC42BPB, HECTD4, AGAP1, ZNF70, FAM229A, ZMIZ2, SLC25A53, FITM1, PIEZO2, GNPTAB, ITGB5, KCNK12, HIPK3, BCL9L, SHC3, NPIPB5, EXOC5, PURG, PPP4R3A, WAPL, CDK19, ADGRL3, CCNY, MID2, ARHGAP44, GLI3, WWC3, EGFL7, SFXN3, GPR153, FFAR1, NRXN2, KCNQ3, MAP3K3, LSM10, SKI, KCNH3, ZCCHC14, PTPN21, SHISA3, ADAM11, TAFA2, KIF25, ANAPC1, FMNL2, ST6GALNAC6, PKD1, PRSS50, NECTIN1, ANKRD13B, BMP2, ATP11B, LPAR2, ATAD3C, ARHGAP35, MYH7B, ZFHX3, OR1F1, NPIPB11, JMY, LMTK1, HS3ST5, ZNF513, SAMD14, ARHGAP27, ERRFI1, FIGNL2, KMT5C, SPACA5, GPR156, LRFN5, DPP8, B3GAT1, ASIC1, USP36, GPR176, RAB11FIP3, TMEM132B, SDF4, FAM156A, BACH2, IGDCC3, ABTB3, PLEKHA8, NUDT3, TGFBR3L, FAM81A, GJD3, PHLDB2, RHOBTB2, ANKRD11, WWC1, ADAM23, CHST1, PIK3CB, ALKBH5, ATXN1L, FRS3, TRIM50, RNF10, CNOT6, FGF18, CARF, OPRM1, PRR7, LRRC7, SOCS1, NPAS3, GPBAR1, SREBF2, SLITRK5, VSTM2B, SSBP4, KCNB2, TATDN2, MID1IP1, TRPC1, DSE, IGSF9B, PCED1A, IGIP, KIF21B, PDE8A, OR2B11, MPRIP, HCFC1, QRFP, SPPL3, JADE2, VEGFB, PAK6, IL6R, MAP3K20, FAM156B, DENND4A, USP31, EHBP1, GAREM1, CTBP1, AFTPH, TMEFF2, GPR132, FUT6, VASH2, COL27A1, FEM1B, FAM20C, SLC1A7, BICDL1, ZNF721, ASIC2, TMEM259, MSL1, SLC30A4, DGKZ, CHST2, FNDC4, TTBK1, PIGW, DRD5, CACNA1A, LRRN2, UST, MDFIC, RNF208, CXCL16, GDF9, B3GNT2, DEXI, B4GALT2, WSCD1, ARHGEF12, B4GALNT4, KLHL29, THRA, WWC2, TSHZ1, DSCAM, FZD5, PCDHAC1, KLLN, PLXNC1, GPR22, NR2F6
Column: mmc3.xlsx-SupplementaryTable4-Gene

Paper: PMC12303066
